Source: Rummagene, which extracts columns of genes from supplementary tables. Genes are given as human symbols even where the study used another organism, and not in the table's order.

Genes (73): ASPM, AURKB, CCNB1, CDC20, CDC25C, CDCA8, CDT1, CENPF, CKAP2, COL5A2, CPLANE2, CYP2E1, EME1, EMILIN2, ESPL1, FBXO5, FOS, FPR1, FZD5, GGT1, GNB3, GPER1, GPM6B, H1-3, H2BC11, H2BC15, H2BC3, H4C4, H4C9, HIF1A, HRH1, HSD17B14, IFI44L, IHO1, IL1R1, IL6, IRAK3, IRF7, ISG15, JAK2, KIF4A, LIG4, MAD2L2, MALT1, MANBA, MGST1, NEK2, NFKBIZ, NGF, NMI, NPC1, PARP14, PLD1, PLK1, PPP3R1, PTGES3, RAET1G, RBP5, RIGI, RPL23A, RPL37A, RPS6KA2, SARM1, SCARB1, SERAC1, SLC13A3, STARD9, SVEP1, THEM5, TICAM2, UBE2S, VAMP8, ZFPM2
Column: NIHMS2045162-supplement-Supplementary_Table_2.xls-GO_MSC-KSvsMSC-KSHVKS_Short-Unnamed_39

Genes (69): ABCA13, ABCA3, ANAPC15, ANLN, AOC2, ASPM, BMPR1B, BRME1, BST2, CCDC61, CDC20, CDC25B, CDCA2, CDCA8, CENPF, CHAF1B, CHMP3, DHX58, DNAJB9, DSE, EXOC6, FES, FZD5, GK, GPLD1, GPM6B, H1-3, H2BC11, H3C11, H4C15, HLA-DMA, HSD17B12, HTR2A, IDI1, IFNA13, IL6, IRF7, ISG15, KIF20A, LAPTM5, LDLR, LRRC8D, LY96, MALT1, MYBL2, NCOR1, NFKBIA, NOP53, OAS3, PCDH9, PDK4, PLCB1, PLSCR1, PNPLA3, PPARG, PRICKLE1, RAET1G, RPS27, SACK1D, SC5D, SERPINH1, SLC12A7, SNAI1, SPAG5, SPC24, ST6GALNAC5, STAT1, SVEP1, TOP6BL
Column: NIHMS2045162-supplement-Supplementary_Table_2.xls-GO_MSC-KSvsMSC-KSHVKS_Short-Unnamed_40

Genes (68): ACSBG1, APOBEC3D, BIRC5, BTBD18, BUB1B, C1GALT1, C1RL, C3AR1, CDC25B, CDCA8, CDH13, CDK1, CFL1, CHAF1B, COLEC12, DENND1B, DHCR7, DLGAP5, DPF3, DPYD, EIF6, ESR1, FANCA, FAU, H1-3, H2BC3, H3C1, HJURP, HLA-DMA, HLA-F, HMGA1, HSPA1B, IDH1, IHO1, IL21R, IL33R, INSIG2, IRAK3, KIF15, KIF4B, KIFC1, LDLR, LRP8, MX1, NCAPH, NFKBIA, NFKBIZ, NNMT, NUDC, NUF2, PKMYT1, PLK1, PLSCR1, RAD51, RAET1G, RBP5, SCARB1, SERAC1, SERPINH1, SLC30A1, SLC39A14, SNAI1, STARD4, SVEP1, TGFBI, TNXB, TSPAN6, ZP3
Column: NIHMS2045162-supplement-Supplementary_Table_2.xls-GO_MSC-KSvsMSC-KSHVKS_Short-Unnamed_41

Genes (67): ABCA13, ALG6, ASAH2, ASPM, ATP11C, AURKA, BCL3, BIRC5, BUB1B, C3AR1, C4B, CDCA8, CEP55, CHAF1B, CHMP1A, CLSPN, COL4A1, COLEC12, CRLS1, CXCL6, DHX58, DOCK10, EDN1, EMILIN2, ESR1, FANCA, GGT1, GPER1, H1-1, H2BC7, H4C15, HSPA1B, IFI35, IL15, IL1R1, IL6, INSIG2, KIF2C, KIFC1, LEPR, LGR4, MALT1, MKI67, NAAA, NFKBIZ, NUSAP1, OGT, PADI2, PCDHGB2, PIBF1, PRKCE, PTPRC, RAB11FIP4, RPS7, SACK1D, SIRT4, SLC39A10, SOX11, SPAG5, TGFBI, TMEM102, TOP2A, TRIP13, TSPAN6, TTK, TUBB1, ZWINT
Column: NIHMS2045162-supplement-Supplementary_Table_2.xls-GO_MSC-KSvsMSC-KSHVKS_Short-Unnamed_42

Genes (61): AMIGO2, ANLN, ASAH2, AUH, AURKB, BCL3, BIRC5, BTN3A1, BUB1, CCNB2, CDCA8, CHMP1A, COL4A1, DDX3X, DLGAP5, EPHX1, EPHX2, FASN, GDPD1, GPLD1, H1-1, H3C1, H3C10, H4C1, HACD2, HLA-DMB, HMGA1, HMGB2, IDI1, IFI35, IL1R1, IL20RB, ISG15, KIF11, MALT1, MBOAT2, MRPS11, NDC80, NEK2, NID1, NUF2, OSMR, P2RY6, PLSCR1, PMF1, PRKCE, PROCA1, RMI2, RPL35, RPS6KA3, SCARB1, SCG2, SPC25, STMN1, TICAM2, TIFA, TLR3, TMTC3, TRIP13, TSPAN6, UBE2I
Column: NIHMS2045162-supplement-Supplementary_Table_2.xls-GO_MSC-KSvsMSC-KSHVKS_Short-Unnamed_43

Genes (60): ACSL5, ASAH2, BARD1, BCL7C, BTN3A1, CDC20, CDCA8, CDO1, CENPF, CHMP1A, COL4A2, DCTN3, DDX3X, DENND1B, DHX58, DSE, EPHX2, ESR1, GSN, H1-1, H1-5, H2BC7, H3C3, H4C1, HLA-F, HMGCS1, HSPA1A, IL1R1, IL27RA, INSIG2, IRF1, KIF4A, KIF4B, KIFC1, LDLR, LFNG, MID2, NCAPG2, NDC80, NEK2, NID1, NLRC4, NLRP2, NTNG1, OAS3, PIBF1, PLA2G4C, PNPLA8, PSMC3IP, RAD54L, SACK1D, STARD4, TACC3, TIFA, TNFSF13B, TTK, UBE2I, UNC93B1, VTN, YBX1
Column: NIHMS2045162-supplement-Supplementary_Table_2.xls-GO_MSC-KSvsMSC-KSHVKS_Short-Unnamed_44

Genes (59): ABCA5, ANKRD53, ATP11C, AURKA, BIRC5, CADM1, CCL20, CDC20, CENPE, CEP55, COL17A1, COL4A2, DPF3, DSEL, EBPL, ESPL1, ESYT3, H2BC14, H3C10, H3C3, H4C1, H4C5, HACD2, HASPIN, HLA-DPB1, HSPA1A, IFI16, IL15, IL1R1, IL6, IRF1, IRF9, KIF4B, LIF, LIG4, MSX2, MYBL2, NCAPG2, NFKBIZ, P2RY6, PLD1, PNPLA8, PRC1, PRKAA2, PRKCE, PSAT1, RPL4, SARM1, SFRP1, SLC38A1, SPC25, SPHK1, SVIL, TLR3, TMTC2, TRAF3IP2, TSPAN6, UBE2I, ZBTB1
Column: NIHMS2045162-supplement-Supplementary_Table_2.xls-GO_MSC-KSvsMSC-KSHVKS_Short-Unnamed_45

Genes (56): ADTRP, AURKC, BIRC5, BUB1B, CALM3, CBR4, CHMP1A, COL17A1, GPR3, H1-5, H3C13, H3C3, H3C8, H4C5, HASPIN, IL1A, IL33R, IRAK2, IRS2, ISYNA1, ITGB6, KIF22, KIFC1, LIF, LPCAT3, LUM, LY96, MALT1, NCAPG2, NLRC4, NLRP2, NMI, OAS3, PGAP1, PLSCR1, PRICKLE1, PRKDC, RAB27A, RAET1G, RPL31, SARM1, SCARB1, SCG2, SHFL, SLC15A3, SLC2A8, SLC38A1, SPHK1, ST6GAL1, STARD4, TACC2, TENM4, TGFB3, TIFA, TTK, UBE2C
Column: NIHMS2045162-supplement-Supplementary_Table_2.xls-GO_MSC-KSvsMSC-KSHVKS_Short-Unnamed_46

Genes (56): ABCA5, ARL8A, AURKC, BST2, C1RL, C5AR2, CADM1, CCNB1, CD55, EME1, GK, GNB3, GPLD1, H2BC10, H2BC14, H2BC8, H3C8, H4C5, IFI6, IL15, IL1R1, INHBB, INSIG2, IRS2, KIF14, LUM, LY96, MYOT, NCAPH, NEK2, NFKBIZ, NID2, NOS3, NOX5, NUSAP1, PARP14, PKMYT1, PLCB1, PLK1, PLSCR1, PNPLA8, POGLUT1, PPP1R35, PRKDC, RACK1, RAET1G, SLC15A3, SLC46A1, SPAG5, STARD4, TAF1L, TICAM2, TLR3, TPX2, TRIP13, UNC93B1
Column: NIHMS2045162-supplement-Supplementary_Table_2.xls-GO_MSC-KSvsMSC-KSHVKS_Short-Unnamed_47

Genes (55): ABHD1, APOL3, ARG2, ARID5A, AURKB, AURKC, BRME1, C5AR2, CADM1, CCDC61, CD177, CDC20, CDCA8, CHMP3, COLEC12, DLGAP5, DTX3L, ESYT3, GABBR1, GCSAM, H2BC6, H2BC8, H3C13, H3C2, H3C8, HACD4, HLA-DPB1, HSD17B6, IFI27, IRF7, ISG15, ITGB3, KIF14, LEPR, LGR4, MBP, NAAA, NID2, NLRC4, NLRP2, PAK3, PINX1, PLSCR1, PSAT1, RPL37, SGO1, SIRT4, SLC7A7, TAF1L, TET1, TICAM2, TNFSF13B, TRIP13, TTK, WNT4
Column: NIHMS2045162-supplement-Supplementary_Table_2.xls-GO_MSC-KSvsMSC-KSHVKS_Short-Unnamed_48

Genes (54): ABHD5, ACOT4, AURKB, BTBD18, C4B, CARD9, CASP6, CENPA, CENPF, CXCL6, DPY19L4, ELOVL5, ESPL1, FBXO5, GCSAM, H2BC10, H2BC8, H3C15, H3C2, HLA-DPB1, HMGB2, HMGCS1, HSPA1B, IFI35, IL6, IRF7, IRS2, ITGB3, KIF15, KIF18B, KIF4A, KIT, LAPTM5, LRP8, LSM4, MID2, MINPP1, MOV10, MYBL2, NAAA, NFKBIA, NFKBIZ, OAS3, PDGFRB, PINX1, PTPRC, RPS3, RPS6KA3, SERAC1, SLC17A9, SPC24, STARD4, TLR3, TOP2A
Column: NIHMS2045162-supplement-Supplementary_Table_2.xls-GO_MSC-KSvsMSC-KSHVKS_Short-Unnamed_49

Genes (53): ABHD5, ANAPC15, AURKA, BIRC5, BTN3A1, C5AR1, CBR4, CDC25C, CENPF, CGAS, COLEC12, CXCL6, CYP2E1, EDN1, ELOVL5, ESR1, FBXO27, FBXO5, GBP1, H2BC6, H3C2, H3C7, HACD4, HECW2, HLA-DMB, HMGB2, IL20RB, IRF9, ITIH4, KIFC1, LAPTM5, LEPR, LGR4, MFAP4, MFSD2A, MRTO4, NCAPH, OIP5, OSMR, PLK1, PLSCR1, PNPLA8, PTPRC, RPS4X, SAMHD1, SC5D, SERAC1, SLC4A7, SPC25, STAT2, TACC3, TICAM2, TUBGCP5
Column: NIHMS2045162-supplement-Supplementary_Table_2.xls-GO_MSC-KSvsMSC-KSHVKS_Short-Unnamed_50

Genes (54): ABAT, ABCA5, ABCC4, ACSL5, ANAPC15, ARHGDIB, BCL2L1, BCL7A, BUB1B, CDCA2, CDCA8, CEP44, CHMP3, COLEC12, CYP2E1, DENND1B, ERBIN, FBXO5, FLRT2, GDPD1, GRPR, H2BC13, H3C15, H4C13, HLA-F, HMGB2, HRH1, HSPA1A, HSPA1B, IFI35, IL15, IL33R, IL6, MAPK10, MFAP4, NDC80, NTMT1, NUDC, OIP5, OSTC, PIK3C2A, PNPLA3, PRC1, PRDM1, PRKCE, RIF1, RPL26, RPS6KA3, SPP1, STAT2, TRIP13, UNC93B1, VPS13A, VWCE
Column: NIHMS2045162-supplement-Supplementary_Table_2.xls-GO_MSC-KSvsMSC-KSHVKS_Short-Unnamed_51

Genes (54): ACSBG1, ADAMTS7, ALDH2, ANAPC15, APOL3, ASS1, AUH, BUB1B, C5AR1, CCN3, CGAS, CXCL6, DDX3X, DENND1B, DHX58, FAP, FLRT2, FPR1, GBP1, GDF9, GLUL, GTSE1, H2BC13, H3C12, H3C7, H4C4, HASPIN, HMGCS1, HSPA1A, HSPA1B, IFI16, IFI35, KIF4B, LGR4, LYN, MKI67, NFKBIZ, NUDC, NUF2, OIP5, PIK3R3, PSMC3IP, PTTG1, RHOC, RPL3, SARM1, SHFL, SLC22A4, TRAF3IP2, TTK, TUBGCP5, UNC93B1, ZBTB1, ZWINT
Column: NIHMS2045162-supplement-Supplementary_Table_2.xls-GO_MSC-KSvsMSC-KSHVKS_Short-Unnamed_52

Genes (55): ADTRP, ANKRD53, BUB1, BUB1B, CCN3, CD55, CDC20, CDC50A, CYLD, CYP2E1, DENND1B, DHX58, ESPL1, EXO1, FAP, FBXO5, GLMN, H2BC13, H3C12, H3C14, H4C13, H4C9, HASPIN, HS3ST3B1, HSPA1A, IER3, IFI16, IFI6, IL1A, INSIG2, IRF1, ISYNA1, ITGB3, LPCAT3, LRP8, LY96, NCAPG, NMI, NUDC, OSMR, PNPLA8, PTGES3, RAB27A, RPS17, RPS6KA3, SARM1, SHLD2, SLC15A3, SLC7A7, SPC24, SVEP1, UBB, UBE2C, ZBTB1, ZWINT
Column: NIHMS2045162-supplement-Supplementary_Table_2.xls-GO_MSC-KSvsMSC-KSHVKS_Short-Unnamed_53

Genes (51): ABAT, ABCA5, ACSBG1, ADTRP, ARID5A, BANF1, BCL7A, BIRC5, BLTP3B, C5AR2, CADM1, CDC20, CDT1, DNAJB9, DSEL, ESPL1, GBP1, GGT1, H3C11, H3C12, H4C4, HLA-F, IDH1, IFI27, IL33R, IRF7, LAMA2, LIF, LY96, MND1, MSX2, MYD88, NUSAP1, PITPNM1, PLK1, PRICKLE1, PRKD1, PTGR1, RAB27A, RPL11, RPSA, SARM1, SERAC1, SPAG5, SVEP1, THOC1, TICAM2, UBB, UGDH, UNC93B1, ZWINT
Column: NIHMS2045162-supplement-Supplementary_Table_2.xls-GO_MSC-KSvsMSC-KSHVKS_Short-Unnamed_54

Genes (47): ABHD1, AURKB, BANF1, BEX4, BIRC2, BUB1, C1RL, CARD9, CDCA8, CIRBP, DHX58, DLGAP5, DMC1, DSE, EPHX2, GEM, GGT1, H3C14, H4C9, HLA-DMA, HSD17B12, IL20RB, IRAK2, IRF7, ISYNA1, LAMA2, LAT, LOX, LY96, MOV10, NDUFC2, NMI, NPPC, OAS2, PIGN, PROCA1, RAET1G, RPS3A, RPS6KA2, SGO1, SLC25A32, SLC2A8, TNXB, TSPAN6, UNC93B1, VPS13A, XYLT1
Column: NIHMS2045162-supplement-Supplementary_Table_2.xls-GO_MSC-KSvsMSC-KSHVKS_Short-Unnamed_55

Genes (47): ACOT4, ACSL5, ANKRD17, ARG2, AUNIP, AURKA, CAD, CADM1, CENPE, CENPV, COQ8A, DENND1B, DGKG, F3, GBP1, GCSAM, GNB3, GXYLT2, H2BC3, H3C11, HRNR, HTR2A, IL6, IRF7, ISG15, KIF18B, KIF4A, LAT, LEPR, NAAA, NDE1, NEK2, NFKBIA, NFKBIZ, P3H4, PLCB1, PRKDC, PTPRC, RAET1G, RIF1, RMI2, RPL7A, RPS6KA2, SLC10A7, SPC24, TIFA, WNT4
Column: NIHMS2045162-supplement-Supplementary_Table_2.xls-GO_MSC-KSvsMSC-KSHVKS_Short-Unnamed_56

Genes (45): BIRC5, C1QTNF12, C4B, C5AR1, CARD9, CBR4, CDC20, CDC50A, CDCA5, CEP85, DLGAP5, DMC1, ELOVL5, EPHX1, ESR1, GPLD1, H2BC3, H4C15, HSD17B6, HSPA1B, IFITM3, IL13RA1, IL15, IL33R, IRF7, ITM2B, LGR4, LIMD1, LOX, MALT1, MFSD2A, NDE1, NFKBIA, NUSAP1, PLK1, PRC1, RAET1L, RPL38, SFPQ, SLC22A4, SPINT2, STAT2, TSPAN6, TTK, UNC93B1
Column: NIHMS2045162-supplement-Supplementary_Table_2.xls-GO_MSC-KSvsMSC-KSHVKS_Short-Unnamed_57

Genes (44): ADAMTS4, ADORA1, BLM, BLTP3B, CCNB2, CDCA8, CENPE, CENPH, CEP85, DHX58, DSE, EME1, ESPL1, GALNT3, H2BC3, H3C1, H4C15, HASPIN, IFI35, IL33R, JAK2, KIF4A, LAPTM5, LGR4, MFSD2A, MINPP1, MYBL2, NLRC4, NLRC5, NMI, P3H4, PIBF1, PIGB, PNPLA8, PRKCE, PTPRC, RPL19, RPS6KA3, SLC4A5, STAT4, TIFA, TMEM126A, UNC93B1, VAMP8
Column: NIHMS2045162-supplement-Supplementary_Table_2.xls-GO_MSC-KSvsMSC-KSHVKS_Short-Unnamed_58

Genes (45): ADORA1, BCL7C, BUB1, CDC25C, CENPE, DDX3X, DPYD, F3, H2BC7, H3C1, H4C15, HACD2, HLA-DMB, HSPA1A, IFI16, IL15, IL27RA, IRF2, IRF7, KIF11, KIF20A, KIF22, KIF4B, KIFC1, LGR4, LPCAT3, MFSD2A, NCAPH, NFKBIA, NFKBIZ, PAK3, PARP14, PHLDB2, PTGES3, RPL10, RPLP0, RPS6KA3, SC5D, SHLD2, SLC16A4, SPINT2, STAT2, SULF1, TACC3, UBE2C
Column: NIHMS2045162-supplement-Supplementary_Table_2.xls-GO_MSC-KSvsMSC-KSHVKS_Short-Unnamed_59

Genes (41): AASDH, ACSL3, ADAMTS4, ADTRP, ATP10A, CASP6, CDC20, CENPE, CNEP1R1, CTSK, DMC1, EIF2AK2, ESR1, GPLD1, H2BC7, H3C1, H3C10, HRH1, IL15, IRF1, ISG15, KIF22, KNL1, LIG4, MALT1, NLRC4, NMI, OSMR, PRC1, RPL7, RPS15, RPS6KA3, SLC39A14, SPAG5, SPC24, THOC1, TOP6BL, TRIP13, UGDH, UNC93B1, ZNF675
Column: NIHMS2045162-supplement-Supplementary_Table_2.xls-GO_MSC-KSvsMSC-KSHVKS_Short-Unnamed_60

Genes (40): ADAMTS7, ALG12, BIRC5, BUB1, CD34, GBP1, H1-5, H2BC7, H3C10, HSD17B12, HSPA1B, IFI16, IL1B, IL27RA, IRF1, IRF7, KIF22, LFNG, LXN, MAOA, ME3, MICA, NDC80, NFKBIZ, NLRC3, PHLDB2, PIGG, PITPNM1, PLK1, PLSCR1, PRKCE, PTPRC, RAET1G, RAPGEF3, RPL6, SC5D, SGO1, SLC26A1, STARD9, TOP6BL
Column: NIHMS2045162-supplement-Supplementary_Table_2.xls-GO_MSC-KSvsMSC-KSHVKS_Short-Unnamed_61

Genes (41): ABCC4, ACSL3, ALDH2, BCL7A, C1RL, CCDC80, CCN4, CDC20, CDCA8, CENPH, CHMP3, COLEC12, CTSK, DDX3X, DENND1B, GPER1, H1-5, H2BC14, H3C10, HLA-F, HS2ST1, IL1B, INSIG2, KIF18B, MTOR, NFKBIA, NMI, OAS2, OSMR, PANX2, PIBF1, PLSCR1, PSMC3IP, PTTG1, RAD51, RPL12, SLC33A1, SPAG5, SYNJ1, TRAF3IP2, USP18
Column: NIHMS2045162-supplement-Supplementary_Table_2.xls-GO_MSC-KSvsMSC-KSHVKS_Short-Unnamed_62

Genes (38): ABCA6, ADAMTS7, ANKRD53, ANLN, BUB1, BUB1B, CADM1, CCNB1, CD177, CENPA, COLEC12, ESR1, FPR1, GPER1, H1-5, H2BC14, H3C13, HLA-F, HRH1, IFI35, IRF1, LIF, LYST, NLRC4, NMI, P4HA1, PLA2G4A, PLK1, PTPRC, RAD51, RPL23A, SIRT4, SLC1A5, SLC30A5, SNAI1, STT3B, TRAF3IP2, UNC93B1
Column: NIHMS2045162-supplement-Supplementary_Table_2.xls-GO_MSC-KSvsMSC-KSHVKS_Short-Unnamed_63

Genes (36): ACE, ACSL3, AURKA, BTN3A1, C4B, CADM1, CCDC80, CCNB1, CD55, CDCA8, DDX60L, DHX58, H2BC10, H2BC14, H3C13, HACD2, IDH1, IFI16, IFI35, IFITM3, INSIG2, IRF7, KIF14, KIF4B, MALT1, MND1, MYD88, NEK2, NPPC, PRKCE, PRKD1, RPL8, SLC10A7, TM9SF2, TPX2, TUBB1
Column: NIHMS2045162-supplement-Supplementary_Table_2.xls-GO_MSC-KSvsMSC-KSHVKS_Short-Unnamed_64

Genes (32): ADA2, ANLN, ARID5A, BTN3A1, CARD9, CCDC61, CCNB2, CDC20, CEP55, CTSK, DDX3X, F3, FTSJ1, H2BC6, H3C13, HSPA1A, IRF7, JUNB, KIF14, LAPTM5, MFSD2A, MSN, NAAA, NFKBIA, NMI, P4HA1, PNPLA6, SGO1, SPI1, TMTC1, TOP2A, TSPAN6
Column: NIHMS2045162-supplement-Supplementary_Table_2.xls-GO_MSC-KSvsMSC-KSHVKS_Short-Unnamed_65

Genes (32): BIRC5, CDCA8, CENPW, CSF2RB, DSEL, EPS8, ESR1, H2BC10, HSPA1A, IDH1, IL20RB, IRF1, IRF7, KIF15, KIF4B, MIS18A, MYBL2, NFKBIA, NLRC5, NOP53, PIGP, POLB, RPL27, SARM1, SELENOM, SNAI1, ST6GALNAC4, TEC, TIFA, TOP2A, VAMP8, WNT4
Column: NIHMS2045162-supplement-Supplementary_Table_2.xls-GO_MSC-KSvsMSC-KSHVKS_Short-Unnamed_66

Genes (28): CARD9, CBR4, CDC25C, CHMP3, DENND1B, ENGASE, EPHX2, EPS8, ESR1, GPLD1, H2BC6, H3C15, HECW2, IL15, IL27RA, IRF2, ITGB6, KIF11, KIF2C, KIF4B, KIFC1, LY96, PIK3R1, PRKCE, RNF168, SAMHD1, SARS1, XRCC2
Column: NIHMS2045162-supplement-Supplementary_Table_2.xls-GO_MSC-KSvsMSC-KSHVKS_Short-Unnamed_67

Genes (26): ACSL5, BIRC5, CARD16, CENPW, CEPT1, CHMP3, DMBT1, EIF2AK2, GBGT1, H3C7, LY96, MSH6, MT1X, MYL9, NAAA, NLRC4, NUF2, PLK1, PRKCE, PTPRC, RAET1G, RIF1, RPS20, SPC24, SPC25, ZBTB1
Column: NIHMS2045162-supplement-Supplementary_Table_2.xls-GO_MSC-KSvsMSC-KSHVKS_Short-Unnamed_68

Genes (26): ACP6, AUH, BIRC5, C5AR2, CBR4, CCDC88B, CCNB2, CGAS, DDX3X, GCNT1, H3C15, H4C13, IL15, IRF1, ITGA2, KRT8, LOXL3, NCAPG, NEK2, NFKBIA, NFKBIZ, NUF2, RAB27A, RPL18, TNFRSF21, TTK
Column: NIHMS2045162-supplement-Supplementary_Table_2.xls-GO_MSC-KSvsMSC-KSHVKS_Short-Unnamed_69

Genes (27): ABHD4, CDC20, CDC25C, CDT1, CORO1C, DDX3X, EBPL, EDN1, ERBIN, ESPL1, ESR1, H3C7, H4C4, IRF1, LGR4, MKI67, NCAPG, PLA2G4C, PLSCR1, PNPLA8, RAET1G, RAET1L, RPS2, TAP2, TRAF3IP2, UGGT2, UNC93B1
Column: NIHMS2045162-supplement-Supplementary_Table_2.xls-GO_MSC-KSvsMSC-KSHVKS_Short-Unnamed_70

Genes (26): BUB1, C1RL, CDH13, CDT1, DMC1, DNAJC3, H3C14, H4C13, JAK2, LAT, LPCAT3, LRP8, LUM, LYST, MYBL2, NCAPG, NDC80, NLRC4, PRICKLE1, PRKCE, RAD54L, RPS8, SACM1L, STAT3, TRIB1, VAMP8
Column: NIHMS2045162-supplement-Supplementary_Table_2.xls-GO_MSC-KSvsMSC-KSHVKS_Short-Unnamed_71

Genes (25): ATM, AURKA, BUB1, CDT1, COLEC12, CSRP1, DDX3X, DDX60L, ELMOD2, GCSAM, GEM, GSDMD, H4C4, HFE, KIFC1, MCOLN1, NCAPH, NEK2, NFKBIZ, NLRC3, NMI, PTGR1, RPS6, RPS6KA3, TSLP
Column: NIHMS2045162-supplement-Supplementary_Table_2.xls-GO_MSC-KSvsMSC-KSHVKS_Short-Unnamed_72

Genes (23): ADAM17, AURKA, CADM1, CARD9, CD177, CDC20, GPR3, H3C14, IFI35, IRF1, NEK2, PIBF1, PLSCR1, RAD54L, RPLP1, SHLD2, SREBF1, TPX2, TRIP13, TRPC1, UNC93B1, USP18, ZDHHC11
Column: NIHMS2045162-supplement-Supplementary_Table_2.xls-GO_MSC-KSvsMSC-KSHVKS_Short-Unnamed_73

Genes (20): AGMO, AURKA, AURKB, C4B, CCDC61, CDC20, CDCA5, CFHR1, DPH6, HLA-F, HSPA1A, IFI16, IFI35, IRF7, ISG20, MYBL2, NLRC5, NQO1, TFRC, THOC1
Column: NIHMS2045162-supplement-Supplementary_Table_2.xls-GO_MSC-KSvsMSC-KSHVKS_Short-Unnamed_74

Genes (17): CCN4, CENPF, EME1, GPR3, IRAK2, KIF15, KIFC1, LAPTM5, LIF, LY96, MICA, PIGH, PTPRC, RPSA, SAMHD1, SARM1, TRAF3IP2
Column: NIHMS2045162-supplement-Supplementary_Table_2.xls-GO_MSC-KSvsMSC-KSHVKS_Short-Unnamed_75

Genes (20): ASS1, BRME1, CD58, CDCA5, DMBT1, DOCK11, EIF2D, IPMK, IRAK2, KIF11, LGR4, LY96, LYN, NMI, NPPC, PKMYT1, PRICKLE1, PRKDC, PTTG1, TRIM13
Column: NIHMS2045162-supplement-Supplementary_Table_2.xls-GO_MSC-KSvsMSC-KSHVKS_Short-Unnamed_76

Genes (19): AURKB, C5AR2, CADM1, CARD9, CD55, CHPT1, DPF3, EME1, IER3, IL20RB, JAK2, KIF11, KNL1, MTOR, PRKCE, PRKDC, RPL36, RPS6KA3, TRIM56
Column: NIHMS2045162-supplement-Supplementary_Table_2.xls-GO_MSC-KSvsMSC-KSHVKS_Short-Unnamed_77

Genes (18): BRME1, BTBD18, BUB1B, CD55, CENPF, EIF2AK3, GBP1, GGT1, HLA-DMB, IER3, IFNAR1, IRF7, LPXN, MYD88, NDC80, NLRC5, PLA2G4A, RPL26L1
Column: NIHMS2045162-supplement-Supplementary_Table_2.xls-GO_MSC-KSvsMSC-KSHVKS_Short-Unnamed_78

Genes (17): CARD9, DENND1B, EDN1, GGT1, KIF11, MYD88, NUSAP1, PAK3, PDGFRB, PGM5, PSMC3IP, RAET1G, RPL13, TEC, TRIM25, VAMP8, XPR1
Column: NIHMS2045162-supplement-Supplementary_Table_2.xls-GO_MSC-KSvsMSC-KSHVKS_Short-Unnamed_79

Genes (17): ANKRD1, ANKRD53, APOL3, BANK1, BNIP3, CASP6, CFHR1, CGAS, DLGAP5, JUNB, NDC80, NFKBIA, NLRC5, RPL10, SLFN13, UNC93B1, ZBTB1
Column: NIHMS2045162-supplement-Supplementary_Table_2.xls-GO_MSC-KSvsMSC-KSHVKS_Short-Unnamed_80

Genes (17): BTBD18, C1QTNF12, CEBPB, CSF2RB, ERBIN, ESR1, FES, IFI16, KIF4A, KRT19, PAK3, PCBP2, PSMC3IP, RPS15, SAMHD1, TPX2, UNC93B1
Column: NIHMS2045162-supplement-Supplementary_Table_2.xls-GO_MSC-KSvsMSC-KSHVKS_Short-Unnamed_81

Genes (18): ACE, ARG2, C1QTNF12, CADM1, CASP6, CCDC61, DLGAP5, DNAJC3, EDN1, HLA-F, IFI16, IL6ST, MSX2, PAK3, PRKCE, RPL23, TACC3, ZMPSTE24
Column: NIHMS2045162-supplement-Supplementary_Table_2.xls-GO_MSC-KSvsMSC-KSHVKS_Short-Unnamed_82

Genes (16): ANKRD53, CASP6, EIF3CL, ELMOD2, IRF7, ITGA2, JAK2, KIF15, KIF4A, MND1, NDC80, NMI, RNF168, SLFN11, TNFAIP6, TNFRSF21
Column: NIHMS2045162-supplement-Supplementary_Table_2.xls-GO_MSC-KSvsMSC-KSHVKS_Short-Unnamed_83

Genes (15): CADM1, CCDC78, CGAS, DDX3X, EIF3F, KIF2C, OAS2, PRC1, PSMC3IP, RICTOR, SASH1, TAP1, TPX2, TRIM21, ZDHHC11
Column: NIHMS2045162-supplement-Supplementary_Table_2.xls-GO_MSC-KSvsMSC-KSHVKS_Short-Unnamed_84

Genes (14): C11orf65, ERBIN, GSDMD, HASPIN, IRF7, ISG20, LGR4, MSH6, PRC1, PTPRC, RPL24, SLC2A8, SPC25, VAMP8
Column: NIHMS2045162-supplement-Supplementary_Table_2.xls-GO_MSC-KSvsMSC-KSHVKS_Short-Unnamed_85

Genes (12): C4B, GPLD1, LOXL3, MICA, MSX2, NTMT1, RPL41, RPS6KA3, STARD9, TSLP, UBE2C, UBE2S
Column: NIHMS2045162-supplement-Supplementary_Table_2.xls-GO_MSC-KSvsMSC-KSHVKS_Short-Unnamed_86

Genes (11): ANKRD53, CCDC61, HRH1, IL20RB, IRF1, PTPRC, RPS16, SPAG5, TAP2, TRIM13, TTK
Column: NIHMS2045162-supplement-Supplementary_Table_2.xls-GO_MSC-KSvsMSC-KSHVKS_Short-Unnamed_87

Genes (12): EIF3C, ESPL1, HLA-F, IL20RB, NFKBIA, PLCB1, PLK1, SGO1, STAT2, STAT3, TPX2, TRIM56
Column: NIHMS2045162-supplement-Supplementary_Table_2.xls-GO_MSC-KSvsMSC-KSHVKS_Short-Unnamed_88

Genes (11): ESR1, HFE, IVNS1ABP, KIF15, KIF18B, MCTS2, PRICKLE1, PTGFR, SLC2A8, TUBB1, UNC93B1
Column: NIHMS2045162-supplement-Supplementary_Table_2.xls-GO_MSC-KSvsMSC-KSHVKS_Short-Unnamed_89

Genes (10): ADAM17, CCNB2, EIF3D, IFI16, KIF2C, MYD88, NCAPH, PLK1, PPARG, PRKCE
Column: NIHMS2045162-supplement-Supplementary_Table_2.xls-GO_MSC-KSvsMSC-KSHVKS_Short-Unnamed_90

Genes (11): CCN4, CCNB2, CDCA8, DDX3X, FN1, RPS26, SPC25, TFRC, TRIM25, TRIP13, UBE2S
Column: NIHMS2045162-supplement-Supplementary_Table_2.xls-GO_MSC-KSvsMSC-KSHVKS_Short-Unnamed_91

Genes (10): ANLN, AURKB, CCDC61, CCN4, CDCA8, CREBZF, HLA-DMB, NMI, RPL18A, TTK
Column: NIHMS2045162-supplement-Supplementary_Table_2.xls-GO_MSC-KSvsMSC-KSHVKS_Short-Unnamed_92

Genes (9): CALCRL, CENPF, ESPL1, KIF4B, LAT, PLCB1, RPL21, SLFN13, VAMP8
Column: NIHMS2045162-supplement-Supplementary_Table_2.xls-GO_MSC-KSvsMSC-KSHVKS_Short-Unnamed_93

Genes (9): BIRC5, CADM1, CDCA2, IFI44, IRF1, KIF15, NMI, PRICKLE1, SACK1D
Column: NIHMS2045162-supplement-Supplementary_Table_2.xls-GO_MSC-KSvsMSC-KSHVKS_Short-Unnamed_94

Genes (9): CALCRL, CFHR1, IRF7, KIF2C, NCAPH, NEK2, PCBP2, PTTG1, SPC24
Column: NIHMS2045162-supplement-Supplementary_Table_2.xls-GO_MSC-KSvsMSC-KSHVKS_Short-Unnamed_95

Genes (8): BIRC5, CDC20, HJURP, HLA-F, PTPRC, SPC25, TRIP13, ZMPSTE24
Column: NIHMS2045162-supplement-Supplementary_Table_2.xls-GO_MSC-KSvsMSC-KSHVKS_Short-Unnamed_96

Genes (9): AURKB, BCL7A, DPF3, IRAK2, LTB4R, MYBL2, NFKBIA, SLFN11, TTK
Column: NIHMS2045162-supplement-Supplementary_Table_2.xls-GO_MSC-KSvsMSC-KSHVKS_Short-Unnamed_97

Genes (9): CENPF, DMC1, ESPL1, ESR1, KIFC1, PER1, PRKDC, SKA3, TRIM21
Column: NIHMS2045162-supplement-Supplementary_Table_2.xls-GO_MSC-KSvsMSC-KSHVKS_Short-Unnamed_98

Genes (8): BUB1, BUB1B, CD55, CDCA2, CENPW, NFKBIA, PRICKLE1, PRKCE
Column: NIHMS2045162-supplement-Supplementary_Table_2.xls-GO_MSC-KSvsMSC-KSHVKS_Short-Unnamed_99

Genes (8): ARID5A, ESR1, ITGA2, NCAPH, NEK2, NUSAP1, PTTG1, TNNT1
Column: NIHMS2045162-supplement-Supplementary_Table_2.xls-GO_MSC-KSvsMSC-KSHVKS_Short-Unnamed_100

Genes (7): BUB1B, CARD16, CDC20, DLGAP5, ITGA2, LPXN, TRIP13
Column: NIHMS2045162-supplement-Supplementary_Table_2.xls-GO_MSC-KSvsMSC-KSHVKS_Short-Unnamed_101

Genes (7): AURKB, CARD16, DDX3X, IL1A, KIF4A, MYBL2, TEC
Column: NIHMS2045162-supplement-Supplementary_Table_2.xls-GO_MSC-KSvsMSC-KSHVKS_Short-Unnamed_102

Genes (6): CARD9, CENPF, KIFC1, NUSAP1, TACC3, VAMP8
Column: NIHMS2045162-supplement-Supplementary_Table_2.xls-GO_MSC-KSvsMSC-KSHVKS_Short-Unnamed_103

Genes (5): CDCA2, DLGAP5, LPCAT3, MND1, NLRC5
Column: NIHMS2045162-supplement-Supplementary_Table_2.xls-GO_MSC-KSvsMSC-KSHVKS_Short-Unnamed_104

Genes (5): BANK1, KIF4A, PRC1, PTTG1, SETD6
Column: NIHMS2045162-supplement-Supplementary_Table_2.xls-GO_MSC-KSvsMSC-KSHVKS_Short-Unnamed_105

Genes (5): BUB1B, MND1, PAK3, STARD9, TSLP
Column: NIHMS2045162-supplement-Supplementary_Table_2.xls-GO_MSC-KSvsMSC-KSHVKS_Short-Unnamed_106

Genes (6): CASP6, HASPIN, IL1A, IRF1, NLRC3, PRC1
Column: NIHMS2045162-supplement-Supplementary_Table_2.xls-GO_MSC-KSvsMSC-KSHVKS_Short-Unnamed_107

Genes (6): HASPIN, NLRC3, NUSAP1, RIF1, UBE2C, USP18
Column: NIHMS2045162-supplement-Supplementary_Table_2.xls-GO_MSC-KSvsMSC-KSHVKS_Short-Unnamed_108

Genes (5): DLGAP5, SPAG5, TNFRSF21, UBE2C, USP18
Column: NIHMS2045162-supplement-Supplementary_Table_2.xls-GO_MSC-KSvsMSC-KSHVKS_Short-Unnamed_109

Genes (5): HLA-F, KIF4A, RAET1L, SGO1, SPAG5
Column: NIHMS2045162-supplement-Supplementary_Table_2.xls-GO_MSC-KSvsMSC-KSHVKS_Short-Unnamed_110

Genes (86): ACP3, ALDH1A1, ANGPT1, AREG, BATF2, CA2, CCKAR, CD74, CDCA2, CLGN, CNIH3, CXCL6, CXCL8, DCC, DHDH, DSCAM, DTL, E2F8, EFNA5, EREG, F2RL1, FOXP2, GAP43, GEM, GGT5, GRM5, H1-1, H4C13, HGF, HLA-DRA, HLA-DRB1, HMGA1, IDO1, IGF2BP1, IL13RA2, IL17RD, IL1A, IL1B, IL1RAPL1, IL33, INHA, INSC, KIFC1, KLRC1, KRT39, KYNU, LAMA3, LRFN5, LRRC17, MAP2, MMP13, MRPS6, MT3, MYB, NDP, NES, NPR1, NTNG1, OASL, OR4F5, PCDH7, PLCB2, PPARGC1B, PPFIA2, PTGDR, RAB27B, RADX, RELN, RGCC, ROBO2, RPP25, RSPO2, SCN11A, SCN2A, SEMA3A, SNCA, SOX17, SPC25, ST8SIA4, TEX15, THBD, TMEFF2, TNFSF11, UBE2C, WNT7B, ZNF804A
Column: NIHMS2045162-supplement-Supplementary_Table_2.xls-GO_MSC-KSvsMSC-KSHVKS_Long-core_enrichment

Genes (124): ACP3, ADAMTS4, AJAP1, AMTN, AREG, ATP6V0D2, BATF, BATF2, BCL2A1, CA2, CAMK2N1, CCKAR, CCL3, CCND2, CD74, CGA, CHI3L1, CLU, CNIH3, COLEC12, CORO2B, CXCL6, CXCL8, DCC, DIRAS3, DSCAM, E2F7, E2F8, EFNA5, ESM1, F2R, F2RL1, GAP43, GEM, GGT5, H1-1, H4C13, H4C6, HGF, HLA-DRA, HLA-DRB1, HMGA1, HMGA2, HMOX1, IDO1, IFIH1, IL13RA2, IL17RD, IL1A, IL1B, IL33, ITGA2, KIFC1, KLRC1, KLRC2, KRT33B, KYNU, LRFN5, LRRC17, MAP2, MEGF10, MMP13, MMP16, MPZL2, MRPL36, MRPS6, MT3, NAV2, NDP, NEFL, NES, NPM3, OAS3, OASL, OR2A1, OR4F5, OTOGL, PAK3, PAX6, PCDH7, PF4V1, PKIA, PLXNA4, PPARG, PPFIA2, PTGDR, PTGER2, PTPN22, PTPRD, RAB27B, RASSF10, RELN, RNF144A, ROBO2, RP1, RPL22L1, RSAD2, RSPO2, RUNDC3A, SCN2A, SEMA3A, SERPINB4, SMC2, SNAP25, SNCA, SOX17, SPC24, SPC25, SPP1, SRPX, ST8SIA1, ST8SIA4, STMN3, TAS2R10, TGFBR2, THBD, TLL1, TMEFF2, TNFAIP6, TNFSF11, TRIL, UBE2C, WNT7B, ZBP1
Column: NIHMS2045162-supplement-Supplementary_Table_2.xls-GO_MSC-KSvsMSC-KSHVKS_Long-Unnamed_10

Genes (153): ABCD2, AKR1C3, AMTN, APCDD1, APOBEC3H, APOD, AREG, BCAN, BIRC5, BTC, C1QTNF1, C1QTNF4, CA2, CAPG, CCL3, CCL7, CD74, CDC45, CHI3L1, CLDN11, CLEC7A, CLGN, CLU, COL22A1, COLEC12, CPEB1, CSF2, CXADR, CXCL8, DCC, DRAXIN, DSCAM, DTL, E2F7, EDNRB, EFNA5, ENPP3, ESR1, ETV1, F2R, F2RL1, F2RL2, FOXP2, GAP43, GDA, GJB2, GRIA1, GRIN2A, GSG1L, H1-5, H3C12, H4C1, H4C13, H4C6, HERC5, HGF, HLA-DRA, HLA-DRB1, HLA-DRB5, HLA-G, HMGA2, HS3ST1, IDO1, IL13RA2, IL1A, IL1B, IL1RAPL1, IL33, ITGA2, KIF14, KIFC1, KISS1, KLRC1, KLRC2, KRT23, KYNU, LBP, LRFN5, LRRC17, LRRTM3, MAOB, MAP2, MEGF10, MMP1, MPZL2, MRPL36, MRPL52, MT1A, MT3, NCAM1, NDP, NES, NRP1, OASL, OR2A1, OR9Q1, PAK3, PEG10, PF4, PF4V1, PLA2G3, PLAT, PLXNA4, PPARG, PRDM1, PREX1, PRLR, PTK2B, PTPN22, RAB27B, RAB38, RAD21L1, RELN, RNF125, ROBO1, ROBO2, RSAD2, RSPO2, SCN9A, SEMA3A, SERPINB4, SHANK1, SMC2, SNCA, SOX17, SOX5, SOX9, SPC24, SPC25, SPOCK3, SPP1, SRPX, ST8SIA5, STMN1, STMN2, STMN3, SUV39H1, SYT1, SYT4, TDO2, TGFBR2, THBD, TMPRSS2, TNFRSF1B, TNFSF10, TNFSF11, TREM2, TRIL, TRIP13, UXS1, VAV3, ZBP1, ZNF804A
Column: NIHMS2045162-supplement-Supplementary_Table_2.xls-GO_MSC-KSvsMSC-KSHVKS_Long-Unnamed_11

Genes (192): ABCB5, ADGRE2, AKR1C1, APCDD1, APOD, AQP9, AREG, ASPN, AURKB, BCL2A1, BDKRB1, BIRC5, BMP4, BTC, C1QL4, C1QTNF1, C1QTNF4, CAMK2A, CAMK2N1, CAPG, CCL3, CCND2, CD74, CH25H, CHI3L1, CHRNA10, CIITA, CLEC12B, CLIP3, CLSPN, CLU, COLEC12, CORO2B, CRACD, CSF2, CUL4B, CXADR, CXCL5, CXCL8, CYP4F11, CYSLTR2, DCSTAMP, DKK2, DNER, DSCAM, E2F7, E2F8, EFNA5, EGR3, EPGN, ERAP2, ESPL1, F2R, F2RL2, FAM20A, FERMT1, GAS2, GATA2, GBP5, GINS1, GNG2, GPRASP3, GRIA1, GRM5, H3C2, H4C1, H4C6, HGD, HGF, HLA-DMB, HLA-DRA, HLA-DRB1, HLA-DRB5, HLA-F, HLA-G, HMGA2, HMOX1, HS3ST1, IDO1, IFI44L, IL13RA2, IL1A, IL1B, IL1RAPL1, IL1RN, IL33, ITGA2, ITGAM, ITGB8, JADE2, KIFC1, KLRC1, KLRC2, KRT24, KSR2, LAMA3, LEP, LPXN, LRFN5, LRRC17, MAN1C1, MAP2, MMP3, MRPL14, MT1A, MT2A, MT3, NCAPH, NEFL, NUGGC, OAS1, OAS3, OASL, OR2C1, P2RY1, PAK3, PDE6G, PECAM1, PF4V1, PGD, PLA2G3, PLA2G5, PLXNA4, PMAIP1, PPARG, PPARGC1B, PREX1, PRLR, PTGDR, PTPN22, PTPRO, RASSF10, RELN, RESF1, RNF128, ROBO2, RRM2, RRS1, RSAD2, RSPO2, RTP3, RYR2, S100A14, SECTM1, SEMA3A, SEMA3E, SERPINB3, SERPINF1, SHANK1, SLC9A7, SLCO4A1, SLIT2, SMC2, SNAP25, SNCA, SOX9, SPC24, SPC25, SPP1, SPRED1, SRD5A2, ST8SIA1, STMN1, STMN2, STMN3, STOX2, SYCE1, SYT1, TEX15, TFB1M, THBD, THBS1, TICAM2, TMEFF2, TNFAIP3, TNFRSF11A, TNFRSF1B, TNFSF10, TNFSF11, TOP1, TREM1, TRIL, TRIM9, TRIP13, TSLP, TYRO3, VNN1, WNT5A, XDH, ZNF365, ZNF385A, ZNF521
Column: NIHMS2045162-supplement-Supplementary_Table_2.xls-GO_MSC-KSvsMSC-KSHVKS_Long-Unnamed_12

Genes (200): ABI3, ADA2, ADAMTS1, ADGRE2, ADRB2, AJAP1, ALDH1A1, ALOX15B, ALPL, APOL1, AREG, B3GALT1, BCAN, BCL11B, BIRC5, BLM, BMP2, CA2, CACNG2, CALCRL, CAPG, CCL2, CCL3, CCND1, CD300A, CD74, CDC45, CDCA2, CDH20, CDK1, CHAMP1, CHI3L1, CLEC12B, CLEC7A, CLU, CMTM8, COL17A1, COLEC12, CORO2B, CRLF2, CSF2, CTSL, CTSS, CXADR, CXCL1, CXCL5, CXCL8, CYP4F11, DCSTAMP, DGKG, DSCAM, DUOX2, E2F7, EDNRA, EFNA5, EPHB1, EPPK1, ERAP2, ERBB4, ESPL1, EYA1, F2R, F2RL2, FAM20C, FOXA1, G6PD, GAP43, GBP5, GDA, GINS1, GNG2, GPRASP3, GRAP2, GRIN2A, H1-3, H4C1, HCRT, HGF, HLA-B, HLA-DMB, HLA-DPA1, HLA-DRA, HLA-DRB5, HLA-F, HMOX1, HOXA5, IFIH1, IGF2BP1, IL13RA2, IL1A, IL1B, IL1RAPL1, INHBB, INSC, IQGAP2, ITGA2, ITGAM, ITGB6, ITPKA, KIF18B, KIF4A, KLRC1, KMO, KRR1, KRT19, LPAR4, LRRC17, LRRTM3, MAP2, MAP2K6, MCM10, MDFIC, MMP16, MPP4, MRPL17, MRPL52, MT1E, MT2A, MT3, NCAPH, NEFL, NEURL1, OAS1, OAS3, OASL, OR3A2, OR9Q1, P2RY1, P2RY6, PAK1, PAK3, PCBP2, PDE11A, PEX5L, PF4, PF4V1, PKM, PLAUR, PLCB2, PLXNA4, PMAIP1, PON3, PPARG, PPFIA2, PRDM1, PTGDR, PTGER2, PTPN22, PTPRD, RAB39A, RAB7B, RGCC, RNF125, RNF128, ROBO2, RP1, RRS1, RSAD2, SACK1D, SDK2, SEMA3A, SEMA3E, SEMA6D, SERPINB3, SERPINF1, SH3BP1, SHANK1, SLC7A8, SLIT2, SNAP25, SNCA, SOX5, SOX9, SPC24, SPP1, ST8SIA1, STMN1, STMN2, STX19, SYT1, SYT4, SYT7, TGFBR2, THBD, TMOD1, TMSB15A, TNC, TNFAIP3, TNFRSF1B, TNFSF11, TPP1, TREML4, TRIL, TRIP13, TSLP, UBE2C, VAV3, VNN1, WNT5A, ZFYVE28
Column: NIHMS2045162-supplement-Supplementary_Table_2.xls-GO_MSC-KSvsMSC-KSHVKS_Long-Unnamed_13

Paper: PMC12068558 (part 14 of 19)
